Paper: PMC11394902
Source: Rummagene, which extracts columns of genes from supplementary tables. Genes are given as human symbols even where the study used another organism, and not in the table's order.

Column: ijms-25-09361.nxml-Table_2-Genes
Genes (14): SLC6A4 URGCP IL10 CARTPT DLK1 HIF3A SOCS3 IGF2 PPARGC1A LPL MC4R IGFBP1 G6PD ADIPOQ
